Paper: PMC2793179
Source: Rummagene, which extracts columns of genes from supplementary tables. Genes are given as human symbols even where the study used another organism, and not in the table's order.

Column: v1.xml-Table_2-Gene_Symbol_Direction
Genes (33): PPARG, CAT, GSR, AKR1C3, PTGS2, PPARD, LEPR, NOS2, ALOX5, NOX1, INS, ALOX12, APOB, INSR, IL12A, GPX4, GSTO1, APOE, ATP1A2, IL12B, GGH, HAO2, SOD2, NOS3, GPX2, FOXO1, GPX1, PPARA, MGMT, SOD3, TXN, FOXO3, GPX3
